Paper: PMC7871767
Source: Rummagene, which extracts columns of genes from supplementary tables. Genes are given as human symbols even where the study used another organism, and not in the table's order.

Column: mmc7.xlsx-Sheet1-host_factor
Caption: compounds with varying levels of inhibitory effects on SARS-CoV-2 infection (Figures S7D and S7E; **Table S7**)  Table S7. Drug name, CAS Registry Number, and clinical trial status, related to Figures 7 and S7
Genes (8): DDX42, HNRNPA1, HNRNPK, ILF3, KHSRP, NONO, NPM1, PTBP1

Column: mmc4.xlsx-5_UTR-RBP
Caption: See also Figures **S4**  Table S4. RBPs predicted to bind the UTRs of SARS-CoV-2, with locations and binding probabilities, related to Figure 6
Genes (31): CSTF2, DDX42, FAM120A, FBL, GTF2F1, HNRNPA1, HNRNPF, HNRNPK, HNRNPUL1, IGF2BP1, IGF2BP2, IGF2BP3, ILF3, KHDRBS1, KHSRP, MOV10, NONO, NOP56, NPM1, PTBP1, QKI, RBM22, RBM27, RO60, SBDS, SND1, TIA1, TIAL1, U2AF2, UPF1, WDR33

Column: mmc4.xlsx-3_UTR-RBP
Caption: See also Figures **S4**  Table S4. RBPs predicted to bind the UTRs of SARS-CoV-2, with locations and binding probabilities, related to Figure 6
Genes (33): CAPRIN1, CPSF2, CPSF7, CSTF2, EWSR1, FAM120A, FUS, GNL3, HNRNPA1, HNRNPC, HNRNPF, HNRNPU, HNRNPUL1, IGF2BP3, KHDRBS1, KHSRP, MOV10, NOP56, NPM1, PTBP1, QKI, RBM22, RBM27, RO60, RTCB, SAFB2, SND1, TARDBP, TIA1, TIAL1, U2AF2, UPF1, WDR33
